Paper: PMC3740139
Source: Rummagene, which extracts columns of genes from supplementary tables. Genes are given as human symbols even where the study used another organism, and not in the table's order.

Column: peerj-01-126-s001.xls-kinases-1_csv-Name
Caption: Kinome Render utilizes a database containing a total of 523 entries (**Table S1**)  Description of the 523 kinases present in Kinome Render  Click here for additional data file
Genes (302): AAK1 ACVR1 ACVR1B ACVR1C ADCK1 ADCK2 ADCK5 ALK AMHR2 ARAF ATM ATR BCKDK BLK BMP2K BMPR1A BMPR1B BMPR2 BRAF BRSK1 BRSK2 BTK CAMKK1 CAMKK2 CAMKV CASK CDC42BPG CDC7 CDK10 CDK11A CDK12 CDK14 CDK15 CDK16 CDK17 CDK18 CDK2 CDK20 CDK3 CDK4 CDK5 CDK6 CDK7 CDK8 CDK9 CDKL1 CDKL2 CDKL3 CDKL4 CDKL5 CHEK1 CHEK2 CILK1 CIT CLK1 CLK2 CLK3 CLK4 COQ8A COQ8B CSK DAPK1 DAPK2 DAPK3 DCLK1 DCLK2 DCLK3 DDR1 DDR2 DMPK DYRK1A DYRK1B DYRK2 DYRK3 DYRK4 EEF2K EGFR EIF2AK1 EIF2AK2 EIF2AK4 ERBB2 ERBB3 ERBB4 ERN1 FGFR1 FGFR2 FGFR3 FGFR4 FLT1 FLT3 FLT4 FRK GAK GCK GRK4 GRK5 GRK6 GRK7 GUCY2C GUCY2D GUCY2F HCK HIPK1 HIPK2 HIPK3 HIPK4 HUNK IGF1R ILK INSRR IRAK1 IRAK2 IRAK3 IRAK4 ITK JAK1 JAK2 JAK3 KDR KSR1 KSR2 LATS1 LATS2 LIMK1 LIMK2 LRRK1 LRRK2 LTK MAK MAP2K5 MAP2K7 MAP3K10 MAP3K11 MAP3K13 MAP3K20 MAP3K21 MAP3K4 MAP3K7 MAP3K8 MAP3K9 MAP4K1 MAP4K5 MAPK1 MAPK10 MAPK15 MAPK3 MAPK7 MAPK8 MAPK9 MAPKAPK2 MAPKAPK3 MAPKAPK5 MARK1 MARK2 MARK3 MARK4 MAST1 MAST2 MAST3 MAST4 MASTL MATK MELK MKNK1 MKNK2 MLKL MOK MOS MST1 MUSK MYLK MYLK2 MYLK3 MYLK4 MYO3A MYO3B MYT1 NIM1K NLK NRBP1 NRBP2 NTRK1 NTRK2 NTRK3 OSR1 PAK1 PAK2 PAK3 PAK4 PAK5 PAK6 PASK PBK PDIK1L PDK1 PDK2 PIK3R4 PINK1 PKD1 PKD2 PKN3 PLK1 PLK2 PLK3 PLK4 PRKDC PRKG1 PRKG2 PRKX PSKH1 PSKH2 PTK2 PTK2B RAF1 RIOK1 RIOK2 RIOK3 RIPK1 RIPK2 RIPK3 RIPK4 ROCK1 ROCK2 ROR1 ROR2 RPS6KA2 RPS6KA3 RPS6KA4 RPS6KA5 RPS6KA6 RPS6KC1 RPS6KL1 RYK SBK1 SCYL1 SCYL2 SCYL3 SGK1 SGK2 SGK3 SIK2 SIK3 SLK SMG1 SNRK SPEG SRPK1 SRPK2 SRPK3 STK10 STK17A STK17B STK24 STK25 STK26 STK3 STK32A STK32B STK32C STK33 STK35 STK38L STK40 STKLD1 STYK1 TAOK2 TBCK TBK1 TEC TEK TESK1 TESK2 TEX14 TIE1 TLK1 TLK2 TP53RK TRRAP TSSK1B TSSK2 TSSK3 TSSK4 TSSK6 TTBK1 TTBK2 TTK TTN TXK UHMK1 ULK1 ULK2 ULK3 ULK4 VRK1 VRK2 VRK3 WNK1 WNK2 WNK3 WNK4 YES1 ZAP70

Column: peerj-01-126-s001.xls-kinases-1_csv-Manning_Name
Caption: Kinome Render utilizes a database containing a total of 523 entries (**Table S1**)  Description of the 523 kinases present in Kinome Render  Click here for additional data file
Genes (369): AAK1 ACTR2 ACVR1 ACVR1B ACVR1C ADCK1 ADCK2 ADCK5 AKT1 AKT2 AKT3 ALK AMHR2 ARAF ATM ATR AURKB AURKC AXL BCKDK BLK BMP2K BMPR1A BMPR1B BMPR2 BMX BRAF BRD2 BRD3 BRD4 BRDT BRSK1 BRSK2 BTK BUB1 BUB1B CAMKV CASK CDC42BPG CDC7 CDK10 CDK11A CDK12 CDK14 CDK15 CDK16 CDK17 CDK18 CDK2 CDK20 CDK3 CDK4 CDK5 CDK6 CDK7 CDK8 CDK9 CDKL1 CDKL2 CDKL3 CDKL4 CDKL5 CHEK1 CHEK2 CILK1 CIT CLK1 CLK2 CLK3 CLK4 COQ8A COQ8B CSF1R CSK CSNK1A1 CSNK1G2 DAPK1 DAPK2 DAPK3 DCLK1 DCLK2 DCLK3 DDR1 DDR2 DYRK1A DYRK1B DYRK2 DYRK3 DYRK4 EGFR EIF2AK1 EIF2AK2 EIF2AK3 EIF2AK4 ERN1 FER FES FGFR1 FGFR2 FGFR3 FGFR4 FGR FLT1 FLT3 FLT4 FRK FYN GAK GCK GRK1 GRK2 GRK3 GRK4 GRK5 GRK6 GSK3A GSK3B GUCY2C GUCY2D GUCY2F HCK HIPK1 HIPK2 HIPK3 HIPK4 HUNK IGF1R ILK INSR INSRR IRAK1 IRAK2 IRAK3 IRAK4 ITK JAK1 JAK2 JAK3 KDR KIT KSR1 KSR2 LATS1 LATS2 LCK LIMK1 LIMK2 LMTK1 LMTK2 LMTK3 LRRK1 LRRK2 LTK LYN MAK MAP2K1 MAP2K2 MAP2K3 MAP2K4 MAP2K5 MAP2K6 MAP2K7 MAP3K1 MAP3K10 MAP3K11 MAP3K13 MAP3K2 MAP3K20 MAP3K21 MAP3K3 MAP3K4 MAP3K5 MAP3K6 MAP3K7 MAP3K8 MAP3K9 MAP4K1 MAP4K5 MAPK10 MAPK8 MAPK9 MAPKAPK2 MAPKAPK3 MAPKAPK5 MARK1 MARK2 MARK3 MARK4 MAST1 MAST2 MAST3 MAST4 MASTL MATK MELK MERTK MET MKNK1 MKNK2 MLKL MOK MOS MST1 MST1R MTOR MUSK MYLK MYLK2 MYLK3 MYLK4 MYO3A MYO3B MYT1 NEK1 NEK10 NEK11 NEK2 NEK3 NEK4 NEK5 NEK6 NEK7 NEK8 NEK9 NIM1K NLK NPR1 NPR2 NRBP1 NRBP2 NTRK1 NTRK2 NTRK3 OSR1 PAK1 PAK2 PAK3 PAK4 PAK5 PAK6 PASK PBK PDIK1L PDK1 PDK2 PIK3R4 PIM1 PIM2 PIM3 PINK1 PKD1 PKD2 PKN1 PKN2 PKN3 PLK1 PLK2 PLK3 PLK4 PNCK PRKAA1 PRKAA2 PRKACG PRKDC PRKG1 PRKG2 PRKX PSKH1 PSKH2 PTK2 PTK2B PTK6 PTK7 RAF1 RET RIOK1 RIOK2 RIOK3 RIPK1 RIPK2 RIPK3 RIPK4 ROCK1 ROCK2 ROR1 ROR2 ROS1 RPS6KA1 RPS6KA2 RPS6KA3 RPS6KA4 RPS6KA5 RPS6KA6 RPS6KB2 RPS6KC1 RPS6KL1 RYK SBK1 SCYL1 SCYL2 SCYL3 SGK1 SGK2 SGK3 SIK2 SIK3 SLK SMG1 SNRK SPEG SRC SRM SRPK1 SRPK2 SRPK3 STK10 STK11 STK17A STK17B STK24 STK25 STK26 STK3 STK32A STK32B STK32C STK33 STK35 STK38L STK40 STKLD1 STYK1 SYK TAOK2 TBCK TBK1 TEC TEK TESK1 TESK2 TEX14 TIE1 TLK1 TLK2 TNK1 TNK2 TP53RK TRRAP TSSK1B TSSK2 TSSK3 TSSK4 TSSK6 TTBK1 TTBK2 TTK TTN TXK TYK2 TYRO3 UHMK1 ULK1 ULK2 ULK3 ULK4 VRK1 VRK2 VRK3 ZAP70
